Paper: PMC13543952
Gene lists read by software from the paper's tables and supplementary files (Rummagene). Names were converted to human gene symbols, whatever the organism studied; row order is not kept.

Column: v1.xml-Table_1-Genea
Genes (5): HERC1, ING4, MKRN2, PDLIM4, PELI1

Column: mmc2.docx-0-Gene
Genes (11): ABCA12, ADH4, AKR1B10, ALOXE3, EEF1A2, GADD45B, NEURL3, NUAK2, SOCS3, SPNS2, TUBA4B
